Paper: PMC8863212
Gene lists read by software from the paper's tables and supplementary files (Rummagene). Names were converted to human gene symbols, whatever the organism studied; row order is not kept.

Column: Data_Sheet_1.docx-2-gene
Caption: The top 50 mutated genes in the individual cohort (**Supplementary Table 1**)  Click here for additional data file
Genes (175): ACTC1, ADAMTS18, ADCY5, AGTR1, ALDH3B2, ANGPTL1, ANGPTL7, ANXA8L1, AQP2, ASB2, ASCL1, ATP1A2, AVIL, BARX1, BBOX1, BMP3, C8orf88, CA4, CADM1, CALCA, CASQ1, CASQ2, CCDC154, CCL16, CHRM2, CLDN19, CNKSR2, CNN1, COL4A6, COX7B2, CST2, CST5, CTH, CX3CR1, CYP17A1, CYS1, DACT3, DAND5, DCLK1, DES, DIO1, DKK1, DLX5, ECRG4, EPHA7, FBXL22, FHL1, FILIP1, FOXD3, FOXI1, FOXP2, FRRS1L, GFRA3, GLDC, GNAO1, GPC3, GPR27, GPR87, GRIK5, GRIN2A, GRPR, HAND2, HLF, HOXA11, HOXA9, HP, HPR, HRC, HSPB6, HSPB7, HSPB8, IGDCC3, INSYN1, IVL, KCNA5, KCNB1, KCNH2, KCNMA1, KCNMB1, LDB3, LEFTY1, LMO1, LMOD1, LONRF2, METTL24, MLNR, MOGAT1, MORN5, MPZ, MRGPRF, MYH11, MYH7B, MYL9, MYLK, MYOC, MYOCD, NCAM1, NECAB1, NEGR1, NELL1, NEXN, NGFR, NKD1, NOG, NPTX1, NPY, NRXN3, NXPH3, OGN, PCLO, PCP4, PCSK2, PDZD4, PDZRN4, PEG3, PGM5, PI16, PLEKHG4B, PLIN4, PLN, POPDC2, PPP1R3C, PRG4, PRIMA1, PTCH2, PTPRZ1, PYGM, RBPMS2, REEP2, RELN, RERG, RGMA, RNF150, RPRM, RUNX1T1, SACK1C, SCGB1A1, SCN3A, SCN7A, SCRG1, SCTR, SEMA3E, SEMG2, SERTM2, SFRP5, SGCA, SHISA2, SHISA3, SLC13A2, SLC2A4, SLC35F1, SLCO1B3, SMPX, SMYD1, SORBS1, SOX2, SOX21, SPEG, STUM, SYN2, SYNM, SYNPO2, SYNPR, TAC1, TACR2, TAFA4, TCEAL2, TEX19, TMEM252, TMEM278, TMEM35A, TPM2, VIP, ZNF385B, ZNF750
